Source: Rummagene, which extracts columns of genes from supplementary tables. Genes are given as human symbols even where the study used another organism, and not in the table's order.

Genes (16): LTBP2, CXCR2, S100A9, IFI30, CCL11, CXCL2, SEMA4A, APLNR, CCL2, CELA1, S100A11, PTGDR2, CLEC11A, PLAU, IDO1, TNFRSF12A
Column: fcvm-10-1268675.nxml--Immune_related_genes
Caption: were deleted after screening in three samples, and 34 immune-related genes were ultimately obtained (**Table 1**)  Information on immune-related genesPPBPNR2F6PF4V1ICOSIL6RASGRP1EDN3NAMPTAVPCD19CD1BLTFIL18RAPSEMG1NLRX1SSTCDH1

Genes (17): RASGRP1, SST, CD1B, ICOS, EDN3, IL18RAP, PPBP, CD19, SEMG1, AVP, NR2F6, PF4V1, NLRX1, IL6, NAMPT, LTF, CDH1
Column: fcvm-10-1268675.nxml--Immune_related_genes_1

Paper: PMC10687362
